Paper: PMC7425446
Gene lists read by software from the paper's tables and supplementary files (Rummagene). Names were converted to human gene symbols, whatever the organism studied; row order is not kept.

Column: aging-12-103520-s002..xlsx-Possitively_correlated_genes-Unnamed_4
Caption: positively correlated genes and 544 negatively correlated genes (FDR<0.05, P<0.05, |log2 FC|>1.5; Figure 6A; **Supplementary Table 1**)
Genes (391): NDST3 SLC44A3 SYT4 ZSCAN4 CRHR2 TAFA5 RD3 CD1B OR2M2 B4GALNT1 FGF13 FOXF1 MYBPC2 TMIGD2 HOXC12 CYP2C19 DUSP15 PPP1R3A UGT2B10 AADAT OR13C9 SHANK2 OLFM4 OR7A5 MFAP2 FOXA2 CACNG8 EDN3 SEZ6L2 GFRA3 PCDHB16 OR52N5 LGR6 SLC30A8 CSN1S1 AJAP1 MLPH ADAMTS7 NT5E OR5P3 TBX4 ELN CTSE PTCHD4 FGFR1 RARRES2 NBL1 ZNF423 POU3F3 SHOX2 SBK2 GABRR1 ADRA2C LSAMP HLF CYP4F11 CCDC8 COBL CLEC14A MN1 FBLN5 MGAT5B C19orf33 GAB4 HEPACAM PCP4 FOLH1 LGSN KIF26A CRHBP NTRK3 GDNF ARPP21 POU1F1 CYGB TRIM49D2 OR10H5 KCNK12 FAM180B LRRC14B NTS GXYLT2 ST8SIA2 LOX RASL12 MAT1A PRSS1 ANO2 AFAP1L2 CEACAM16 TMEM278 SOX1 IL5RA SPON1 MROH2B CYP2C18 GPRC6A DDX25 HOXC9 OGDHL FOXA3 SEMA5B GDF10 PTH2 CD19 ELAVL4 HOXC8 HYAL4 IRX2 SAXO2 FOXL1 SACK1B PTH1R NETO1 VANGL2 CDH7 VWA2 RAG2 PNMA5 SLC38A3 EVPL ZNF608 OR2M4 CAPN13 DLL3 TPO GPR32 CRMP1 AGR2 RUNX1T1 ONECUT1 MEST SLCO5A1 PTX4 CTXN3 NPBWR2 CCDC60 CTNND2 C1orf87 HR KLHL1 LRRC3B IRX1 ASXL3 GRM4 EBF1 LAMC3 ASPG WSCD2 ELFN2 BCL2L14 TINAGL1 MAPK4 DLL1 MAS1 EFNB3 ADAMTS15 PDE1A APLN FUT6 CGN BCHE HOXC6 CTNNA2 PADI3 SLC7A3 TRIM71 PCDHB9 CAV1 TMEM212 KLRG2 OR13C4 ERICH3 DPPA2 SORCS1 PCDHB12 WIPF3 IL3 RASAL1 HOXC10 SPSB4 PCDH15 PCDHGB2 ACR CHAT DMRTA1 HOXD13 LHX6 TMEM196 CYP2C9 NALF2 TRH ACSM6 DLK1 B3GNT3 SLC26A9 SP9 FGF6 DSG2 PDE10A CD34 CHRDL1 ERAS HAS1 RIMS1 OR2M5 PRSS3 GABRA2 SPEG ROBO4 CSAG2 ROBO1 CREG2 LEP NKX2-5 OR4F5 KLHL33 CFAP47 TDRD5 CYP27C1 OR5P2 IKZF2 SP7 OR10H1 KCNK3 FER1L6 OR3A2 TGM7 PCDHB8 PRPH MMP28 GREB1 FAM163A ECEL1 UGT3A1 IGLL1 FOXC2 ERBB4 WNT8A DMKN DLGAP2 BMP3 EPHA7 BAALC PGPEP1L DNAH8 DYDC1 KCNA6 KCNIP3 GABRA4 SOX11 PREX2 GABRD TMEM132E CDK15 UROC1 ATRNL1 CLIP3 MAGEL2 SHANK1 NDST4 RHOXF2B B3GALT5 CYTL1 FLT4 MCF2L TMPRSS3 EPYC STK32B RTP5 FGF16 KCNH6 CDH4 RIPPLY3 PDPN PROZ RIPK4 POU4F1 DOK5 GDA BMPER PXDN DUSP26 MT3 GSX1 LY6H FOXI2 CACNA2D2 AVPR1B CACNA1H FIBIN GRIN2B ADCY8 VPREB1 CPNE7 UMODL1 ADARB2 DYNAP ADAMTS18 KIAA1217 OR52E8 LRATD1 SHISAL1 ABCC8 ASIC2 GNG4 DSCAML1 KCNA7 RORB TRO CDK5R2 MMP16 CDH18 CORO2B C1QTNF4 SPATS1 OR4N4 IRX6 PCSK6 C2CD4B COL2A1 BCAN AVP LRFN2 TBXT TCEAL7 ESRP1 PCSK2 BBOX1 OVCH2 RAG1 F10 TTLL6 ADGRF1 FGD5 KCNIP1 UGT3A2 MUC16 TTLL8 ST18 CLEC2L CSRP2 MUC4 DRC11 HHIP OLFM3 PHYHIPL OR2M3 TMEFF2 MYO5C GASK1A SALL3 EMX2 OR3A1 SHANK3 MAB21L4 XKR4 MEGF10 TSPAN7 ATP12A TLCD5 RNASE12 HOXC11 RBFOX1 CDSN PTPRD ATP1B4 CDH9 SLC2A7 DAB1 IGLON5 COL5A1 GJB2 NPY CATSPERB UGT2B11 BARX2 FLNC CNTNAP5 MYO18B AIF1L C6orf141 C1QTNF8 PCDHGA12 LYPD1 PCDHB10 TNFSF11 RANBP3L GLP1R C2CD4C AZGP1

Column: aging-12-103520-s002..xlsx-Negatively_correlated_genes-gene
Caption: positively correlated genes and 544 negatively correlated genes (FDR<0.05, P<0.05, |log2 FC|>1.5; Figure 6A; **Supplementary Table 1**)
Genes (510): LRIG3 GABRG1 ZMYND15 PNLDC1 COL20A1 PABPC5 FSTL5 B3GALT1 MT1G KLF15 KCNE1 MGARP GPR158 SERPINA5 RNASE1 KCNK1 CDH6 NCKAP1 CYP1B1 SEMA3D PHACTR3 GDF2 MS4A14 TYMP NHS EPHA3 ELOVL3 ADAMTS5 CBY2 RELN LILRA1 AQP9 HOXB5 SPANXN3 CLEC4A MPEG1 NCF2 ADRA1D MAOA EDNRB PSG6 SCPEP1 NKAIN4 SYT17 GCKR PCDH20 FCGR3A MAGEA1 MMEL1 NCF1 RXFP3 TLR8 CCL23 TMEM176A S100A9 RGL3 SLC15A3 UNC5A MCOLN2 VMO1 LPAR3 KIAA1549L TSPAN12 CTSV PLPPR4 OTOF REG1A VAT1L CX3CR1 FGR LDLRAD3 SECTM1 CTSL COL25A1 EFNA2 FBP1 SPMIP5 LILRA3 NECTIN4 CYP27A1 HTR7 MRAP2 TRPV4 COL21A1 ARGFX NKAIN1 UPP1 GLDN DTNA MYBPC1 OR52K2 NTNG1 SHTN1 PTGIS AKAP4 IFI30 PAX2 CGA CD1D PLA2G2F CHST15 RNASE2 C1QA HSPA6 GARIN4 SMPDL3A CFHR3 TREM1 DBX2 RP1 WNK3 CD300C LRRC7 LGALS3 CD36 CD300LD STATH LIPN CLEC4G GABRB3 ACE2 MAB21L3 SLC6A12 RHBG LAMA2 SEL1L2 SIGLEC9 PLA2G7 CASR GABRG2 SNAP91 FEZ1 HK3 ADAMTS2 PAPPA ARHGAP24 RBM47 HCN1 S100A8 ROR1 SIGLEC11 RNF17 IL1RAPL1 LILRB3 MARCO SLC7A7 ITGA7 HMX3 GRIK2 RSPO2 ABLIM3 DAAM2 PCSK1N LYZ NTM C1orf162 SHISA4 POF1B UNC5C PTCHD3 CD14 BCL6 PCSK9 ADAMDEC1 OR5AU1 HPD CXCL9 HMOX1 CTAG2 NAMPT KCNV1 STUM FAM135B TRDN FCER1G SLC37A2 OLAH VCAN SCIMP CLCA1 TUBAL3 HS6ST3 KRT4 ARHGAP29 WSCD1 KCNJ2 KCNJ15 PRDM14 PWWP3B ADGRE3 SPOCK1 CSTA L1TD1 BARX1 CDC42EP1 PLPPR1 HMX2 CCL24 COPZ2 ANXA8L1 PNPLA1 CDH10 PTGFR LILRA5 CPM FCGR2A C2 SERPINB2 MS4A4A MSR1 MEFV IER3 NCAM2 OR52K1 EN2 TNFSF10 FOXQ1 TWIST2 ENTPD2 PEG10 IL1RN LGALS2 VIT VSIR PHLDA2 FCGR3B OSBPL6 RBP7 PDK4 CAMK1 PROX1 IL1R2 ANOS1 KIAA1210 NCR2 PTPRZ1 NOD2 RBMY1J TEX15 CRISPLD2 MYBPHL REG1B APOBEC3A GPR37 OPCML NPY2R LRRK2 GPR25 KCTD12 CD207 LONRF2 CASP5 GATA5 PADI2 GASK1B NOS1 HS3ST6 VDR LILRB4 SDR16C5 MT1E SIRPD ACSL1 DCAF4L2 FOLR2 FPR2 ADAP2 PGC S100A12 G0S2 SORT1 FABP6 VSTM4 SGMS2 CFB TMEM176B CT45A3 PRR32 SORCS2 KCNC3 SOWAHC CES1 LILRA6 APOC2 RYR2 FOXF2 GSTM3 HPSE2 OR10X1 ANKRD34B HTR2C TACC2 UGT2B7 ODAD3 SAG CT45A5 MAGEC1 CD163 MS4A7 MAGEC3 EPS8L3 FAM43B PPP1R17 MAGI1 ZNF503 MT1H MYOF SLC46A2 NPL SPESP1 DNAJC5B LRP1 TMT1B AIM2 SERINC2 NEBL ITLN1 LHCGR BPIFB1 SMPX ONECUT3 SAGE1 MARVELD2 ST6GALNAC5 IL31RA TP53INP2 EMILIN3 FGL2 NTN4 FN1 CPNE4 DMRT3 COL6A5 PPARGC1A ASIC4 CGNL1 S100A6 GUCY2C HMSD LRRC25 CH25H SCUBE1 CLEC6A CELA2A CFHR1 MMP7 CD163L1 PENK SDC2 RND3 DKK2 C5AR1 FOLR3 FIGN LMNA SLC12A8 PIWIL1 ROBO2 MEIS2 IL22RA2 CD300LB HBE1 ADGRG6 CT45A1 NLRP12 CDO1 KCND2 SLC11A1 F5 CREB5 WNT7B GPC3 ITGA1 NECAB2 CR1 HRC TKTL1 ARHGEF10L STK32A S100A7 TUBB2B RNF182 WWC1 ABCC3 CHST8 TGM3 THSD4 FCN1 SLC5A12 HES4 LRP1B MEIOB TMTC1 CCKBR KRT7 NMU PLAAT3 TCF23 CCDC170 TLE6 FCGR2C HOXB6 TBC1D12 CYBB AQP2 COL6A6 FGF14 CADM1 KRT79 HOXB9 C1QB ADAMTS19 TICAM2 KCNT2 FPR1 SLC10A2 ST8SIA3 IGFL2 FGD4 SDC3 HCN4 MAOB OXGR1 THBS1 CELA2B SULT4A1 GABRA1 MMP1 KLK7 ONECUT2 NPY1R SIGLEC7 ZNF804B HS3ST4 SLC8A1 BIRC7 KLF4 BDKRB1 TLR5 COL11A1 MYO16 HNMT FFAR2 GLI2 MYO7A LHX9 CYP19A1 PILRA WDR72 SIRPB1 DGKI ARSI ITGAM CDKN2B CD300E SERPINA1 LY96 HOXB8 ALOX15B MAFB ASGR2 HOXB7 CAVIN3 IL10 MAGEA6 LILRB1 PTAFR SIGLEC16 PID1 PRND DKK1 RYR3 STEAP4 CACNA2D1 EPB41L3 RPH3A LILRB2 ULBP1 C1QC GNA14 KCNC2 EPHA5 THRB PTGES CDA STMN2 MPP7 KLF14 TRPM8 BDKRB2 SRGAP1 CIMAP1B C1QL1 LYVE1 PTPN5 ARSF PSORS1C2 SPATA16 VNN2 CXCL16 KRT77 CD86 RTN1 CCR1 C3 TLR4 CCDC3 HTR1D CLEC7A GJA5
